Gene lists read by software from the paper's tables and supplementary files (Rummagene). Names were converted to human gene symbols, whatever the organism studied; row order is not kept.

Genes (10): FTL, SAT1, ALOX5, TFRC, GPX4, SLC7A11, ACSL4, SLC40A1, LPCAT3, FTH1
Column: 12951_2026_4910_MOESM1_ESM.docx-0-Gene_symbol

Genes (107): BECN1, FAS, CTNNB1, ABCG2, CASP9, SNAI1, CASP7, PCNA, CCNB1, HEMK2, CBL, MTOR, GMFB, CCL2, MAPK3, CDKN1B, CD34, CDKN2A, MYC, HMOX1, TP53, PTGS2, CAT, FOXO3, MMP9, CYCS, CASP3, MAP1LC3B, TWIST1, TOP2A, ERCC1, EIF4E, NFE2L2, TOP1, PRKAA1, MAP2K3, PTK2, MTA3, CCND1, MAPK14, RHOA, PTEN, CASP10, ESR1, CHRNA7, JAK2, SP1, SNAI2, CDKN1A, NOS2, TEP1, PKM, CDH1, RELA, AKT1, GLS, ZEB2, SMAD3, EIF6, TNFRSF10A, IL6, MMP2, CHRM3, ABCB1, NOTCH1, BCL2L1, CCNA2, HIF1A, RXRA, ATM, MTA1, OTUB1, TFEB, NFKB1, TF, CFLAR, MAP2K6, PRDX1, EIF4G1, TNF, RBL1, XIAP, DNMT1, NCOA2, CDK1, RB1, BCL2, EGFR, CBLB, MET, PIK3CA, TCF7, MAPK1, FASLG, BAX, SLC31A1, MAPK8, EZH2, CASP8, STAT3, SMAD4, BIRC5, PTGS1, VEGFA, TERT, FGF2, PARP1
Column: 12951_2026_4910_MOESM1_ESM.docx-1-Gene_symbol

Genes (5): SLC40A1, GPX4, SLC7A11, TFRC, GAPDH
Column: 12951_2026_4910_MOESM1_ESM.docx-2-Gene

Paper: PMC13761017
